Paper: PMC5769769 (part 2 of 3)
Source: Rummagene, which extracts columns of genes from supplementary tables. Genes are given as human symbols even where the study used another organism, and not in the table's order.

Column: supp_gad.307512.117_Supplemental_Table_S3.xlsx-UP-regulated_in_YAP_KO_hESCs-Symbol
Caption: Supplemental Material
Genes (2455): CHEK2, ANKRD63, WDR72, KIFAP3, H6PD, ZNF182, COXFA4, PPP2R5D, IFNGR2, NBDY, GSS, CCHCR1, OSBPL3, GAL3ST4, KIFC2, DNAH5, RAB4B, CLIP2, LYSMD1, SHC2, TEP1, ADAMTS13, PML, C2orf72, TMEM145, TMEM106A, TESC, FCGRT, TMEM141, USP51, FOXH1, C1orf167, DNAAF19, LOXHD1, IKBKE, VMO1, CD74, KDM3A, OXCT1, PCSK4, PAQR7, TMLHE, SPIB, HDAC11, ESRRB, SLC7A4, RASA4B, RBAK-RBAKDN, SACK1F, C1orf54, IRAK2, CDC42EP5, IQGAP3, PLEKHG5, CFAP92, PIM2, TMED4, LENG9, RASSF7, CORO1B, NAA38, TIPE1, DNAJA4, VPS28, PAQR6, SALL3, SLC12A5, UNC5A, RAMP2, MATN2, CDC42EP4, IDH2, TST, ZSCAN30, HES3, NGFR, FAM110D, NEU1, SAPCD1, PACSIN3, RXRB, CFAP263, SGF29, SYT12, GSTT2, DPYS, FRAT1, GAMT, TBL2, FANCG, TSGA10IP, NDUFA2, PGBD4, MGLL, PMEL, SLC25A41, SMIM14, OTOGL, DCXR, PCED1A, ZNF154, LPO, MTFR1, ARHGAP31, SORL1, TPI1, ATF7, RWDD2B, WDR38, TMEM187, FOXB1, MORN4, SAP18, AAAS, NFKBIL1, CABP7, PPP1R3E, SLC16A8, PRR35, SOWAHD, AGPAT3, OLIG1, PCP4, ASGR1, PILRB, PHLDB3, EGFL7, PTPRR, CTSF, VWC2, HJV, ABHD11, PIK3R1, VSTM2L, DRAM2, NAGK, VLDLR, NKAPL, ZNF226, LTAP1, FAHD2B, RBKS, DAB1, APOBEC3G, MYLIP, CARNS1, ZNF688, GNB2, PEAK1, SAPCD2, PTRHD1, KCNB1, EFNB2, MAGED2, SHISA3, ZNF789, ETFB, MELTF, SUSD2, VPS37D, IRF2, OPRL1, ST6GALNAC6, MAGI2, ISLR, RIPOR3, ABHD12, JPH3, SMARCD3, FOXO3, HS3ST4, RPSA, NICN1, EFNA3, PNPO, WBP1L, SIL1, CD70, SLC2A1, CALCA, NFATC4, CCDC50, SHROOM1, PRR19, TINF2, TM9SF4, ZNF619, ARHGEF15, PRKCE, DBNL, RHOQ, POLL, PIK3CD, LAMB1, DECR2, GRM4, ZNF578, TMEM74B, RCOR2, CACNA1B, ARMC5, PHKG1, NFKBID, NLRP7, NFE2, CPXM2, ACOT1, COL11A2, KMT2E, CZIB, PRKG1, THNSL2, GNPTG, USP21, HLA-G, COX7A2, NPAS2, BCAS4, TRIM72, ZNF572, MAP2K6, EMILIN2, COL5A3, CDC42EP2, ROBO2, SLC2A4RG, ATP8B3, C8orf82, ZNF333, SNTA1, FBXO16, SFR1, CDKN1A, ECE2, PDE6B, PHF1, SYT11, EXOC3L1, OXSM, ELMO1, TCF12, C11orf71, SHARPIN, DRC11, BCL3, GEMIN2, VSIR, OVOL1, COPE, ZNF433, ACOT11, CYTH1, PLEKHA4, PLGRKT, FLOT2, DHRS1, FAM171A2, NEFM, SENP8, DNPH1, LRRC69, PMAIP1, CPNE2, POU6F2, TLL2, APC2, WBP1, SLC35D3, TJP3, HAGHL, SCAPER, IL34, FAM167B, CDK16, CLEC11A, TUBB4B, NLGN2, MST1R, SERF2, ROGDI, AKAP10, TRIM38, TIGD6, KAZALD1, MAFA, PLIN2, BMF, RPS6KA4, CRHR1, ADCK2, PRSS21, TMEM154, C12orf76, DACT3, H1-0, LPXN, GGT7, NANOG, ZNF662, PPIP5K1, CCDC92, GDF15, TOLLIP, CIART, ST20-MTHFS, WASHC3, PHC2, CNNM1, BMP8A, ELAVL4, RNF113A, SLC25A42, SYCE2, SMIM10L2A, TP53I13, FAM78A, CXXC5, HSPA1B, VWDE, THTPA, KDF1, CRACR2B, INKA1, PLEKHH3, SH3BGRL3, NOS3, ACHE, FAM216A, CLCN1, STN1, LRRC47, CACNG6, HIVEP2, IFI16, NDUFA6, GRB7, BAG3, CAB39L, SAMTOR, AIF1, GSTO2, MCTP1, ENHO, NEIL1, ACAN, DTX3, FAM24B, RNF43, INPP5J, TOX, SNCA, ACTN3, PRKG2, FBXL16, BICDL2, PRRT2, TFAP2C, ADAMTS9, CNKSR1, C9orf40, LRRC24, U2AF1L4, ETV2, MMP9, NTNG2, ST8SIA6, AIP, CITED1, KCNQ1, ARHGEF33, EPHA10, CYP27A1, SGK1, CLDND2, USH1C, MTFR1L, SULF1, UQCC2, MOV10L1, COX14, CEP85L, CRYL1, MYO15B, SLC9A5, GPAT2, GLI4, ANAPC16, SP5, KCNJ18, ARMC12, COX7B, CRTC1, FOXA3, FLVCR2, CD52, ABCD1, PFKFB4, PDZD2, GSN, FAM3A, GPR160, DPF2, NXPH3, KBTBD3, ATP1B2, FGGY, PEF1, MAPRE2, MSC, GSTT1, TXN2, BRINP2, FXYD7, RBM46, C1orf115, SYNE4, HDAC6, MAPT, CAMK1D, IFI27L2, SCN1B, CEBPD, ZBTB48, PRR36, ZNF821, TTC31, ATP6V0A4, CFAP20DC, RASD2, SMUG1, POLM, SLC2A11, TNRC18, LPCAT4, CDK1, MTFP1, RAD9A, LCN2, RASAL3, GRIN2D, INKA2, RNF187, ERVH48-1, MED16, ITPKB, EFEMP1, MAN2C1, SLC38A3, MGAT4C, CD19, SNRNP48, TUBA3D, RALGDS, TFCP2L1, GABRA2, KLC4, RAC2, HSPB1, CTSO, NHLRC3, COL6A1, ARHGAP25, L3MBTL1, CRAT, TM7SF2, JAK3, ABHD14A, CBR1, DCAF15, FGF8, ALDOA, ABCA3, HJURP, GATA2, SCNN1A, PPP1CA, TSKS, TOR4A, BCKDK, SLC39A4, ADA2, STARD10, RNASEH2C, FGF18, CNTFR, CHCHD5, SSPN, RPP25L, NT5C, FIS1, PTGR3, GRIP2, ASF1B, RBMS3, ESR2, PTOV1, RSBN1, PTPRH, IFI35, F11R, PIDD1, PDE6G, CAPN2, RASD1, GSTK1, GALE, SEMA6B, MAGEL2, PTPRN, UBE2E2, HGSNAT, SEC14L5, ENTPD2, KCTD18, ARB2A, EFR3B, BRICD5, SMAD6, SLC50A1, LRP10, EDIL3, SLC52A3, MACROH2A2, HSD3B7, EMILIN1, SLC17A7, SLC16A14, NXPH4, CHD3, ERF, ZNF835, AP1M2, PLEKHG4, TMEM175, ZNF518A, GATD1, GNA14, ZNF135, RASA4, MED18, TK2, CNTLN, QPRT, KEAP1, DDAH2, IGSF8, TESK2, LDOC1, MYO15A, AKNA, PPP1R14A, PPP1R16A, SPATA20, S100A11, EXOC3L2, CHKB, ZDHHC14, PEX39, FAT3, KLK10, CCDC152, DNAJB1, KLHL14, WSB1, SELENOV, CDIN1, CCDC8, MED30, TUBE1, CR1L, BNIP3L, KCNK5, SNAI1, SLC37A4, KHNYN, GHDC, ZNF133, SYT5, CA14, EVA1A, TMEM80, DNAJC4, LZTR1, EXTL1, ZNF772, TEX19, FDXR, PTCH2, UQCC6, SMIM29, ZNF501, ARL4A, GALT, DPM3, UAP1L1, IL27RA, SNPH, PTMA, UBC, ART5, REX1BD, POLR2J3, DNHD1, SDCCAG8, BHLHE41, PIAS3, MANEAL, PLP1, CDS1, GBX2, ZNF414, SIX5, PRKN, BCL6, PEAR1, HS3ST1, IFI27L1, TRIQK, FAM181B, LRRC41, CYB561D2, C19orf33, ACTR3B, LYPLAL1, MAPK8IP3, TMEM87B, RUMY3, RNF181, FBP1, ACSBG1, SPEG, DBP, PRR15L, RHBDL1, HTR6, ALDOC, SAXO4, CDPF1, ENO3, DUSP28, OPTN, GPR108, ARHGAP33, PDK3, KIF17, SH3BP1, MAGEF1, DNASE1L1, FIBCD1, C3orf18, MYO3A, NKD1, SLC16A2, CBLN3, EIF1AY, STAT2, FAAH, PRR15, PTGDS, ARLN, ZNF585A, MATCAP1, XKR5, ELOB, ECEL1, NUDT7, ZMYND12, LRRC75A, MPI, ELFN1, AGER, GTPBP1, ATP6V1F, HSPA1A, KANK3, GABRA3, TRIM41, MAPK15, MFAP4, ZNF160, FAHD2A, CLCF1, THAP2, FKBP1B, ACE, AHRR, MEGF10, GPT, RALY, HTR2C, ELAVL3, PTP4A3, ZFYVE21, TCHP, GNAI2, CLDN3, ADRA2B, DUSP8, DPH6, ACVR1C, ARMC9, RINL, TNNI3, CTSK, FAU, PCDHGB6, OST4, TIGD3, C1orf74, TESMIN, MYSM1, USP28, UPK3BL1, RILPL2, ETV5, CLCNKA, ACP5, MPPED2, BNIP3, COX6A1, VPS37B, COLGALT1, MAN2A2, C3, MUS81, GLTP, ATRNL1, CD72, PTRH1, SLC49A3, RNF215, BRINP1, DORIP1, MYL5, NDRG4, LAMA4, RELN, DNALI1, MDGA1, PRIMPOL, MSH5, KCNN1, RHOH, LTBP3, CCT6B, CRISPLD2, PALM, MCHR1, SSBP2, BCKDHA, DGKZ, COL6A2, CCM2L, TMEM116, PVALB, ACTR1B, TACR3, MRNIP, USE1, DNAJC17, EEIG2, PDE8A, CYB5D2, NDUFB7, PAN2, FCHSD1, MSRB2, MZT2A, HAP1, RHPN1, SCARF1, BBS1, AZGP1, ACYP2, ZNF691, DKKL1, POLR3GL, DDT, TNS4, NFAM1, ZC3H12A, SDHAF4, COMMD7, TMEM258, MGAT5B, DDB2, KLF11, MKRN2OS, FAM110A, ENO2, CNTNAP1, EHHADH, TMEM129, C5orf58, CFLAR, GSTM2, CENPT, ITM2A, TRMT1L, BMP3, NRXN2, IGFBP4, LDHA, EMC9, POLR2J2, DCAF11, DCLK1, KDM4B, CCDC167, ABCC6, CHTF18, BEND5, NDN, TRAPPC6A, EFHD1, IGFBP2, STAT5A, ZNF763, RAB33A, PAPSS2, DBH, GLYCTK, OGDHL, MNS1, EPCAM, CHCHD6, ZKSCAN1, TMEM132E, NOL4L, AMT, C16orf95, LRRC14, ANKRD9, MRPL54, KXD1, SALL1, RORA, CSMD1, SDR39U1, SMPD1, NDUFB8, SMIM19, RPL13A, RBM43, SFI1, SSBP4, MDP1, MXI1, CSPG4, GNB4, ASIC3, MAP3K6, ENPP2, ACBD5, CPLANE2, IL15RA, RPS21, LRAT, PACSIN1, SCUBE3, AFAP1L2, MAMSTR, SMARCD2, ABI3, GAL3ST1, HLA-DQB1, NDUFB1, FBXO2, NBPF3, IQSEC3, MRPS6, TPPP, TPD52L1, ARSD, CD68, COX6B1, FIZ1, PGK1, GATA4, CFAP68, CNFN, LPAR6, SLC39A13, NRROS, GET1, NIPSNAP2, SSC4D, TPST2, RPL26, KLK8, GPR50, TLR5, PREX2, PPM1N, MIF, CASP3, UBL5, NUDT8, FBLN2, TMIGD2, FOXK1, STOML1, ANKRD37, ATP5MG, MTHFR, EID3, ATP8B1, RIMBP2, BGN, GLS2, DCST1, NPHS1, HACL2, NUSAP1, DNAJC12, TSTD1, CEBPZOS, RFPL2, POU5F1, MROH1, RAB1B, HLA-B, IDH3B, C15orf61, GTF3C3, MAP3K8, GPR153, MRPL24, BTBD8, SNCB, NUDT2, SPTBN4, FGR, FBXO4, ZNF667, DPEP3, C16orf54, ANKRD33, FBXO41, QNG1, DNM1, ALOX15B, GAP43, ODAD3, GRK2, B4GALT6, PYCR3, ADGRL3, LINGO1, ADAMTSL1, RIBC1, DHX58, TBC1D10A, TTC5, SAP25, ACVR1, ACADVL, STARD8, HLA-C, AIPL1, CCNP, TFPT, SP140L, EBF3, PRPF40B, CHST8, ULK3, ADGRA2, IL15, BTN3A2, DHDH, DDTL, ALDH1A1, NUDT14, PPCS, DMRTB1, RPS2, C17orf107, ONECUT1, ADCY7, KIF22, CMPK2, MCRIP1, MTMR11, ZGRF1, HAAO, SAMD14, FBXO24, PHLDA1, CKMT1A, KCNS1, SRA1, JAKMIP2, CPNE5, PINLYP, UBN2, NDUFA13, KAT7, RPL15, CHRNE, POU2F2, PRRT4, PITPNM3, SFT2D3, SDK2, TRIM6, ELAVL2, LRIG1, FAM47E-STBD1, ANKRD35, ASH2L, NEFH, CLEC4G, PPP1R18, CYBA, AKR7A2, CACNG7, CD99L2, PDE3A, SMARCA2, FCSK, ADAMTS10, COX5B, MT2A, TROAP, TMEM132C, MSI1, ZFPL1, CKLF, NID1, RGS14, ZNF385C, PLA2G2A, MACROD1, SLC67A1, DPP10, BDH2, ATXN1, IQCH, PECR, CLIC6, MYPOP, PSMB8, GRIA3, DENND6B, CEL, SPON2, ZBTB7B, MEGF8, SLC16A3, GALK1, TBCB, TRAIP, CARF, TRAPPC1, TMEM256, TOMM7, CLCNKB, MATK, FOXP3, SLCO2A1, RPL30, RSRP1, ZNF675, PINK1, ITGA2B, LRCH4, TEX264, TMED1, TCEAL1, PARP3, CASP9, PIP5K1B, POU6F1, ISLR2, FHIP2B, PTS, SLC27A5, RIMKLA, MIEF2, UBE2QL1, UXT, MT1E, SEC14L6, MAPK11, DYNLT2B, TACSTD2, EPHA1, HS1BP3, FLYWCH2, BCAS3, WLS, GPCPD1, MST1, TNFSF9, NEURL1B, LMO4, TMEM221, AHSP, RPL28, GIPC2, MYBPC2, MUTYH, VIPAS39, TYK2, MIEN1, PSMD5, USP5, BNC2, SH3GLB2, KCNH6, A4GALT, HPCAL1, LTBP4, DGCR6L, COQ8B, APLP1, CCDC61, ZNF630, RAB6B, SPOCD1, MAST3, STAT6, TKT, FAM90A1, SYTL1, BST1, DPPA4, TRAF3IP2, MAGEH1, STMN2, FZD1, THY1, XYLT2, MT1F, MAFB, ACOT2, RPL27, SPAG4, CORO7-PAM16, BHLHE40, MAP1LC3A, SLC35B2, NACAD, GFY, ODF2, ATP6V1G2, ZNF770, COX6B2, LAMTOR4, BARX1, VAV1, NSMCE1, PCYOX1L, INPP5F, PRRT3, PLAC1, PNRC1, CA4, MFNG, SIRPA, ARID5A, VEGFB, GATD3, REEP4, RABGGTA, NHLH2, SH3RF3, ZNF471, TSTD3P, LXN, RPL39L, BRME1, LRRC37A, S1PR1, SPSB4, LIMD2, ARHGAP4, BRSK1, SP8, TALDO1, C4orf33, NEFL, UGT3A1, OSGIN1, NIPA1, GNG2, NR1H3, RNPEPL1, ZMAT5, TP53, STAC2, INHA, TMEM59L, DGKQ, PLPP7, P4HA2, LCK, RPS7, ZBTB42, FXYD1, SOCS7, PRDX5, DPYSL4, SUSD3, B3GNT7, AMZ1, STPG3, SLC1A2, NOS1, RAB37, PRSS36, AURKC, DUSP9, TMEM86B, NDUFAF3, ARL2BP, RIN1, C22orf42, KATNAL2, MFSD6L, GPC6, SKIL, MEIOB, ST3GAL2, CBLC, PPP1R3C, MRPL53, RAB3A, GRID2IP, SAP30, ZNF528, CHMP6, DCAF12L1, FMN2, RBP5, PLXDC1, SCNN1B, LIF, RASIP1, ITGB8, ADRB2, RPS9, ARRDC1, PHF19, MT1G, DRC4, DGKB, NMU, NPTXR, TNRC6C, HPN, TTC23L, OBSCN, TCEAL5, IFT27, CDCA8, SPOCK2, PDE4C, BSCL2, DPP7, PIGV, GUCY1B1, LSM4, LMO2, EPHA4, ARHGAP9, FBXO36, CDH23, MLLT6, PAAF1, PPP2R2C, ICAM5, MAP4K1, FNDC10, MXRA7, CES3, BCL6B, VILL, HCST, CEACAM19, ACTR3C, TMEM50B, C1R, CARD11, HSD17B11, MSN, UBTD1, FOXO6, AGAP3, DNPEP, SRY, TMEM132B, ZDHHC1, P2RX4, CALB1, LONP2, MAZ, STAP2, ZNF580, CCDC22, MGARP, EFNA1, YJU2B, NAPRT, ADAMTS7, PCSK1N, CCDC3, RPH3AL, FAM229B, ITLN2, ARSI, CNPY3, IGLON5, LRRC23, SLC43A2, KICS2, GDPD3, APOBEC3C, TYSND1, GABRB3, ATP2C2, LTB, GSTM4, BEX4, ZNF302, AKIP1, TES, REC8, SLC5A3, CNTN1, TSSK6, SERP2, TMCO6, PNCK, EML2, ZNF823, PRICKLE3, ARRDC2, CABP1, CCDC78, DNAJA2, DMPK, CETN3, HMGB2, PCNX2, NEGR1, CLSTN3, SLC5A12, SKOR2, RASGEF1B, FUOM, GSTO1, BOC, CPXM1, PNPLA4, SUMF2, ARHGEF40, DEF6, DLL1, SCG5, ASB9, ETNK2, LRRC10B, ORAI2, RBP1, CREB3L4, WDTC1, ZNF610, PNMA8B, CDK5RAP3, PKM, HLA-A, PAOX, TRPV2, PEX19, ZNF329, GYS1, DGCR6, TBX6, HEXD, DEDD2, CASTOR1, POU5F1B, INPPL1, PAK1, NDUFB5, C16orf86, SLC4A8, SLC25A37, GSTA4, SNCG, LRRC34, ICAM1, SLCO1A2, TOM1, ICAM4, STRA6, CALB2, SLC16A13, TMEM53, MYO1F, ECHDC3, CRADD, MOB3B, CAPN1, MAPRE1, SYNE1, CUX1, ATP4A, CCDC32, NCAM1, TMC4, TRIM17, GOLGA6D, CCDC24, FOS, PYM1, POFUT1, CDK3, STAG3, SWSAP1, ELP6, KLHL17, CDK2AP2, KDM6B, TXNIP, ZNF563, EDNRB, TENM4, B4GALT1, TLE2, CATSPERQ, JUN, CHST12, ATRAID, DNAAF3, KCNIP2, INPP5E, SOX4, GLB1L, MRPL28, FOXL1, TERF1, STX1B, PGM1, PDE1B, ATG9B, ZNF32, TESK1, EMC10, RILP, TBC1D22B, FBXL20, CDA, SLC44A4, RAB26, TPBGL, PDE11A, ZNF581, TMEM8B, PPFIA3, PSTPIP1, TMEM121B, EPHB3, CARD19, SLC5A11, SLC16A12, ASL, ABHD16B, SPC24, SHKBP1, ABCA1, GCAT, PLOD1, CCDC71L, ALOX5, PATZ1, GADD45GIP1, RHOV, M1AP, NDUFA1, RAI1, DRC12, TCIRG1, SEC31B, BTBD9, GTPBP2, PRDX2, TMBIM4, ASPNAT, RPS11, LRFN3, CORO6, ARRDC3, FKBP8, RPL9, TYW1B, C1QL2, LDB2, PPARGC1A, C2orf68, MMP24OS, KCNJ12, TMEM54, OXLD1, B3GALT4, STK16, TRPM4, MID1IP1, GUK1, COL17A1, GPX7, HCK, LAGE3, ISYNA1, SLC16A5, HINT2, THAP7, HPCA, PPP1R1A, EVPLL, FAM162A, STX5, VAMP8, PCDH11X, SNX21, GRAMD2A, ZBTB10, AHCYL2, P2RX1, YPEL3, BACC1, CRTC3, REEP6, ASCC1, PSD, CCDC28B, RPL35, HINT3, ECH1, ADORA2A, SUN2, FMO4, TUBA1A, RGL3, DOCK6, BMP7, ZDHHC4, CORO2B, P2RX2, D2HGDH, MN1, SHE, MCF2L2, RAB25, TUBB8, KCNMB4, ANTKMT, ZNF76, WHRN, ABHD14A-ACY1, TMED9, RAPGEF3, PCCB, BCL7A, ALOX12, FHIT, FIGNL2, CIAO3, SESN3, KRT8, COQ4, LRRTM1, KIFC1, AIFM3, CLMN, CAPG, CST3, STK17B, WAS, NOP53, ZNHIT3, GRK5, TMEM101, ILDR2, ACSF2, INPP5D, GMPPA, PLBD1, ENGASE, PRSS12, MAGED1, FLT3LG, TRABD2B, GSTM5, CCR10, SMYD2, CERS4, RABAC1, EFHB, ITPKC, CTNNA2, PARP16, FMO5, HEXA, NUDT17, APOBEC3D, ZFYVE19, GTF3C5, LIN7B, ACY1, CNNM4, TMEM143, ITPRIPL2, CLK3, FBRS, ARRDC4, NLRX1, HID1, ZNF880, ARHGAP27, RFFL, PDK1, SIRT5, ACRBP, FES, SIT1, OTUD1, NIT2, PVRIG, N4BP2L1, CAMK1, TNFRSF6B, PTPN6, PLIN4, UNC13D, C2orf81, CHMP2A, TPX2, FPGT, SPSB1, SMARCB1, ZNF862, SOX9, TSC22D1, CACNA1F, GOLGA6C, PNKP, TTLL3, DISP1, GAA, ACADS, UNC119, C10orf95, TIMM17B, ADAD2, USP18, NEURL1, SEMA3F, ZC2HC1C, SUGP2, SPAG16, CRYBA4, AMIGO2, ARSG, TINCR, CDC14B, BABAM2, MID2, NPY1R, CHCHD10, SELENBP1, EMILIN3, KCTD17, POU3F4, UTF1, TRAPPC2, PYGL, RIPK4, LTB4R, KIF2C, CACNA2D2, HEY1, TP73, CRYBB1, PCED1B, INTS6L, TRERF1, GPI, KMT5A, TMCO4, INSIG2, HAUS4, FBXL14, ACVR1B, LETMD1, ATP2A1, SAMD10, HSPA12B, MIXL1, BORCS6, ALKBH7, POMC, GPSM3, ARMCX1, GUCA1A, ECI1, EPS8L2, CIMAP1D, UBALD2, ZNF785, TMEM91, NPNT, LIMD1, PPP1R9B, RUNDC3A, SNX32, NTS, GNG3, ALDH16A1, VPS33B, PSD4, CD79B, PNPLA6, P4HTM, ELFN2, ANO8, MESP2, ZNF362, MVP, PIP5KL1, ERMAP, TMED3, MIMS2, HLA-DMB, GYPC, IRF9, ILDR1, TMEM130, SCP2, FSTL1, TMEM79, HSBP1, TET2, SPINT1, ZXDA, DAAM2, PEX14, RUMY1, AMACR, SLC27A3, MKRN1, CCDC7, TMEM134, HCLS1, TARBP2, GAD2, LMNTD2, NODAL, CA11, WNT5B, CLIP3, DYSF, CLIC1, RUSC2, DNASE1, UBA7, IRF2BP1, MFRP, C1QL3, TAF10, ITGB2, CPAMD8, NUDT18, FRMPD3, LAMTOR5, STBD1, RPLP0, COX18, FIBP, GCHFR, CMKLR1, SH3GL2, COPG2, SIGLEC10, GPC2, TEN1, FOXC1, YIPF2, RDM1, SCARA3, C11orf68, ICAM3, NR1I2, TCEA2, HMG20B, AMN1, KCNJ2, MYO6, RPS6KL1, UFL1, NDUFA7, IRF7, PPFIA4, PBK, GARIN5A, RAB11B, DISP3, FGF11, ENDOG, WDR54, DUSP5, ZNF792, RNF122, SUDS3, LGI4, PSD2, ZFP36, DES, ZC3H10, HEMK1, CAMKK1, SELENOM, ZBBX, VAMP5, GRIK2, NDUFB2, ACBD4, GALNT11, PPP2R5B, PPP1R3F, SNAPIN, FBXW4, SERPING1, BDKRB2, NAGA, PBX2, CCDC85B, TUBG2, RPL31, INIP, ATPAF2, PSTK, P4HA1, CENPH, CIB1, GTF2H5, PRAP1, PPP1R1B, FLRT1, UCKL1, TMCC2, ANGPT4, COXFA4L2, WDR13, C1QTNF5, ARHGEF6, PRKACA, NYAP1, ESPN, ADA, ABTB1, CD320, RNF125, WSCD2, RILPL1, LTB4R2, EVA1B, KLHDC9, CTBS, NR1D1, ZNF517, PPFIBP2, POMGNT1, HOMER3, FASTK, MLLT11, CRTAC1, PRSS27, DEAF1, CKLF-CMTM1, AKT1, CCDC191, HEXIM2, OPHN1, PIK3IP1, CFAP36, KIRREL2, ATP2A3, CAMLG, PCBP4, SULT1C4, GPR173, PHF7, WDR86, TRAF1, ST14, ALDH4A1, VPS51, NOL3, DELE1, C1RL, XKR7, SORCS3, GTSF1, HSD11B2, CRLF1, SDHAF3, PTPA, CCL28, SLC5A2, EFEMP2, SEMA5B, CLK4, ZNF454, MLXIPL, MMP16, RASGRP2, DNAH1, PRCD, CLDN1, GPSM2, CRMP1, LNX1, PEX12, ZFAND2B, MT1X, SYNGR3, HTRA1, EGFL8, CARMIL3, KRCC1, POU2AF3, APBB3, TSPYL2, RUMY4, HSPA1L, RTN1, NYNRIN, ZNF726, APLN, HHEX, CKS2, TMEM51, METRN, DACT1, ZNF385A, UBE2C, NAALADL1, MADCAM1, SFN, HVCN1, SEMA6D, GSDMD, NAGLU, KCNN4, ZNF516, PLA2G7, FOSL1, FGD5, CORO7, TECPR1, RND2, CAPN11, PDGFA, RPUSD3, ELF2, TBC1D8, PPOX, TMEM219, PFDN5, CRELD1, SV2B, NAIF1, MGST2, ZC3H6, CDK19, DHRS4, KCNB2, F2RL1, TMSB15A, BSPRY, TTLL1, EPOR, CPEB2, SIRT2, PDCD4, DALRD3, CTSB, PTGR1, ZSCAN18, TTLL6, LGALS1, XKR8, ACOT13, ATP5PD, H1-10, CDYL2, RHOU, TRIOBP, KMT5C, PPCDC, HLA-E, P3H4, CHRD, SEMA6C, RNF5, HAGH, GRAP, TBC1D10C, EMID1, VAMP1, MMP15, AKIRIN2, AOC3, AURKB, S100A13, RTKN, BOLA1, COPZ1, KCNH2, RPP25, SMIM24, ZNF44, SHD, MTHFS, KLHL27, DTX1, FGD6, CERS5, TDRD12, DYNC1I1, PRAM1, DRAP1, PRKAG1, ZNF285, ZFHX2, NIPSNAP1, MDK, PROCA1, KLF10, C22orf39, EBF2, SIRT3, C10orf143, NKX3-1, SLC25A35, TRIM21, MT1H, EFNB1, SELENOP, UVRAG, CCDC171, DMAC1, UBXN11, TMEM68, DPPA2, MPDU1, DHRS11, AHNAK2, LRRC4, COX7A2L, TATDN3, RENBP, LRRC4B, IZUMO2, ARFGAP3, LBH, MAOA, ZYG11A, MPZ, C19orf81, PHPT1, THRA, GRAMD1A, NOXA1, PIMREG, PITPNM1, FAM163B, ZNF439, SMTN, IRF2BPL, DMWD, NPAS1, THAP8, EFNA4, TKFC, ELAPOR2, KCTD13, CMTM5, JPH4, SNX14, PCDHB15, IL17RC, HLA-DOA, KCNQ5, PBX3, ZNF428, ZDHHC24, OARD1, BBLN, RNF170, CCNG2, CCNB2, FAM219A, GALNT17, PPP3CA, FSTL3, HMX2, SHROOM3, PPP6R1, AFF3, PCIF1, CUEDC2, C14orf93, CDKN1B, SPN, CUL7, DRP2, OPCML, TUSC1, PLEKHA2, RPS17, ENC1, RPS27, ASPG, WNT3, BEND7, MOSPD3, SLC6A20, PDRG1, MAN1B1, MIF4GD, FAXDC2, OAF, MZF1, DHX32, PADI3, NCKIPSD, RGS10, STIM1, IRF6, ROBO3, CUL9, BTG2, GEMIN8, ANAPC11, CBR3, DLL3, RUSF1, PSAP, EXD3, IGSF11, ZNF839, WBP2, VKORC1, ZNF296, LRRC75B, FXR2, MVB12A, BBX, VENTX, ZP3, ATG16L2, C1QL1, CACNA1A, ANKRA2, GSTZ1, ATP5ME, SHLD1, SRRM3, RAB3IL1, CDKN1C, GSTT2B, CA9, NARF, NT5M, SLC25A11, TRAPPC9, ABHD15, YPEL1, JAG1, PRRG3, CD300A, ZSCAN1, TFF3, INTU, NECAB2, MNMIP1, ID2, OGFOD2, ADCK5, LDLRAD4, ASTN1, ZDHHC22, TSLIG3C, KCNC4, VMA22, TSHZ3, ABHD14B, FNTA, CHST4, C1QTNF4, ERN2, BBS4, POU3F1, DUSP1, ARFGAP2, MC1R, DUSP15, SGSM3, TAPT1, TTBK1, NHEJ1, OTUB1, NKAIN4, CD8B, HDAC5, CIB2, PXK, PKN3, ZBTB3, APCDD1, HEPH, CHRNB4, TM6SF2, PGLS, GPX1, PEX11G, FLOT1, EVI5L, TRIM4, EGLN1, PXDC1, PIGQ, PYY, PTPN5, ZFTA, UPK1A, DCAF8, CEP250, HINT1, CXCL12, RBFOX1, RAB5B, PFKL, PXMP4, GCH1, PIK3R5, SSR4, OLFM2, SERTAD3, ARF5, PSMG3, TAMALIN, COQ5, PITX2, LDHD, IL23A, SLC27A1, NAGS, RASGRF1, LGR5, MICOS13, FAM43B, MAGEA4, RPSA2, BAIAP3, BBS2, INMT, WDR5B, PROM2, TSPAN11, ECHDC2, CSRNP3, PRSS50, VSIG10L, ZNF582, HFE, SRGAP1, EFS, SDSL, LMBR1L, LYNX1, DCLRE1C, NFIA, ERAS, RASGRP4, SCNN1D, TRPT1, HMG20A, B9D1, LRRC61, TXNDC15, SHMT1, F12, TAP1, TSPAN6, ZSWIM7, TSC22D4, MZT2B, SRSF8, ANKLE1, OCEL1, JMJD7, TEF, R3HDM2, KREMEN1, APOBEC3F, BBC3, HEY2, CACNB2, CEBPA, YIF1B, GGA1, EIPR1, BST2, CARD8, MARK4, KCTD15, SMIM1, MEPCE, ODAD1, ZMAT1, SPINDOC, IER2, GRIN1, DLG4, PYDC1, NMNAT1, KIF12, CD1D, IL11RA, DNAL4, SCRN2, HMGCL, SIPA1L2, ORAI3, DND1, ZNF277, SACM1L, BEX5, PLA2G6, TUT1, NETO2, MAPK4, TNFSF13, COL9A2, CACFD1, FBN3, RUNX3, TSPOAP1, LMTK3, GDF3, USP20, GAB4, MAMLD1, POLD4, MPND, HPS6, HSD11B1L, PCDHGB7, DDX25, NKPD1, KRABD2, ARHGEF10L, C12orf57, CERCAM, TADA3, MCEE, HCN4, HDHD5, LRIF1, HYAL2, PLCB2, ZNF681, SCRN3, SLC26A6, DNAH2, NFU1, HENMT1, HSD17B1, HYI, FAM228A, SAXO5, NFKBIA, HSH2D, CEMIP, DPEP1, CMAS, TMEM144, SYNPO2L, MRPL17, LHPP, TP53INP1, C1orf116, PYCARD, RPS29, HSPB6, CKS1B, B2M, TMEM9, MAEL, NDUFA11, NDRG2, MMP11, SPI1, HSD17B14, EAF2, CTHRC1, HSD17B8, FNDC4, HRC, LYRM1, CDIP1, CFP, YBX2, METTL27, PDE4A, TSPAN18, ANGPTL4, NPR1, RPS19, CYP2R1, PRMT8, AMDHD2, CYSTM1, AMIGO3, POLDIP3, DDIT4, CYS1, PPP1R35, PAX5, ZNF541, HES1, ARHGEF25, LRRC3B, TRPV4, KCNE5, PHYH, SULT2B1, PHYKPL, LASP1NB, MYOZ1, LIPE, SAT1, PRAF2, SLC9A3, SLC24A1, P3H2, EDEM1, B3GNT9, TMEM42, TSPEAR

Column: supp_gad.307512.117_Supplemental_Table_S2.xlsx-YAP_ChIP-seq-Nearest_Ensembl
Caption: Supplemental Material
Genes (1344): PLAGL1, MAMDC2, FGF1, DLG5, CELF4, CBX7, KLF9, C17orf58, SHCBP1L, REP15, BTBD17, PAK4, RNF43, SMIM18, PKDCC, GFOD1, STIM2, SYDE1, ALPP, MARCHF5, DLX6, TBL1XR1, EML4, PRDM10, TRMT61A, AHCYL2, SHFL, RASGEF1B, CYP2C9, PWWP2B, DGKH, TBX5, RFXAP, HOOK2, TMEM174, TNS4, PDZRN3, FGFR2, CARD14, THOC6, KIF13B, UNC5D, UBASH3B, ZDHHC21, CDH4, GPR176, CPM, CACHD1, FLNC, GLIS1, SINHCAF, AKIRIN1, STK10, AKAP7, STC1, CLEC16A, PROC, ZNF217, DNTT, PIM1, MDM4, MGAT1, PAPLN, RPS19BP1, DNAAF10, ARSJ, CYFIP1, IRF8, CELF2, RPP21, USP48, TOM1L2, REEP3, EID3, BCOR, ACOT11, CCDC12, EBNA1BP2, RORB, ELF3, PDLIM7, NTNG1, GRHL2, ZZZ3, CD44, TEKTL1, LMF1, RAB35, PARP12, ZDHHC1, BLOC1S1, BMPER, CAP2, SPTB, ITIH5, LASP1, COA1, MKLN1, BICRA, MYCL, RASSF6, PSKH1, RCC2, CTXND1, HEXIM2, ATXN7L1, ENO1, DDR1, AXIN2, SOCS3, DENND1A, DNAJC27, ZNF521, ASIC2, LIMCH1, RAB11A, TEX19, PRAC1, ZFYVE28, ZDHHC11, SUN5, LRFN3, DGCR6, LGALSL, RNF133, CARS2, ZNF181, RFC1, TBX3, POU4F3, FABP5, COX7A1, IL1RAP, SOWAHC, ETV4, SNAPC2, FBXW11, DGKK, FZD4, NAP1L5, JADE2, PLEKHG4B, SAT2, RBMS3, ADAMTSL2, BOD1, GNA14, CUL2, PTGS1, ENO4, SIAH1, GRHL3, BPNT2, IQUB, GRIN2D, KCNMA1, MYL9, ZNF169, KIF13A, MVB12B, MYBPC3, FOSL1, SEMA4A, MANEA, TARS1, TMEM59L, JARID2, ULK4, RAB11FIP1, ATL2, BCL11A, LRCH3, SMARCA2, GSG1, STX16, NAP1L1, TCF3, B3GALT4, ACVR1C, ETV3, DGLUCY, SYDE2, GLTP, GRHPR, KDM2B, TPBGL, SCUBE3, FCHO2, RPN1, YTHDC1, UBE2E1, MOB4, HIPK2, TMEM114, NES, KLC2, CCN2, DLGAP5, FERD3L, PYROXD2, CYP24A1, ZC3HC1, EIF2AK4, PTPRZ1, CACNA1I, ROCK2, CREB3L1, WNT2B, ZNF491, FOXP1, DHDDS, VIPR1, SOX14, RAB11FIP4, LYZL1, IRS1, RBFOX2, LGALS8, PDGFB, KLF15, GRIN2B, SERPINE2, BACH2, TAF3, MYEF2, DAPK3, OAZ2, PTPN14, BUD13, FOXI1, SNUPN, MYOZ1, MSR1, AGRN, CDKN2B, ANKRD65, RASGRF2, CADM4, ARHGAP25, CASP6, KCNK17, MAF, SLC35B3, CEP63, PAX8, ENTREP3, LRRC4C, FGFBP3, SPSB4, TSC22D1, UTRN, KLHL3, SLC6A7, LPP, PTGIS, RAB23, HNRNPL, MYADM, DPPA2, LRRK1, BRD2, IGF1R, ACAN, VXN, DENND2A, MADD, RAI1, DNMT3A, ANAPC4, SLC3A2, GLIPR1L1, P4HTM, PHYKPL, VANGL2, DOCK5, NPY, CLCN2, MB21D2, BRMS1L, WDFY3, TNK2, PTK2, PARK7, ARHGAP23, SPRY2, TPM1, TGM6, NOS2, NBAS, PHTF2, PDE9A, RPS21, BCAS4, VAC14, TINAGL1, NKAIN2, WDR25, RRM2, NAB1, HOXB6, CDH20, KLHL14, HCAR2, ZMAT4, SLC35A1, CDHR2, CRYBG2, PDHB, MACO1, GALNT17, SLIT2, PXN, ERCC2, IL17RD, CHST11, TICAM1, ZC3H12B, CITED2, ADGRL1, FGF2, AMOTL2, RMI2, MTM1, SLFN12, PPL, SLC25A25, RIN3, TRPA1, EEF1A1, DTD2, NT5C2, PBX1, SYBU, DDX5, BCL9, TPST2, PHLDB1, SNRPN, ID1, ATP5MG, NCK2, CD82, KIF1A, KLHL35, DPYSL2, HPSE, TFAP4, MAP3K7, FAM124A, LSM14A, VASN, RGS5, KCTD1, SLC29A2, DENND5A, LAMA5, NUAK2, CAMSAP2, NFASC, RIPK4, PGRMC1, NXPE2, TPGS2, ZSWIM4, CENPV, KDM4C, BBX, NCOR2, PLEKHG3, PTPRR, SYTL2, UBC, COL15A1, RHBDF1, SCGB3A2, KCTD11, CHD6, CABP1, BANK1, CARM1, TBC1D22A, GPAM, CDCA5, SIM2, RASD2, ZP4, ENTPD4, COMMD9, COL14A1, CBLN2, CRTAM, STT3B, ADHFE1, SIPA1L3, MAPK8IP2, SQOR, ADAMTS16, MYO9B, ARL4A, TNNT2, MN1, TIAM2, LATS2, KDF1, CCDC102A, ZNRF3, NHSL1, YWHAQ, NTMT1, CREB5, ARHGAP12, EFCAB11, ANKRD33B, VPS13A, PTPN1, ARHGAP28, LRP6, PIEZO2, XIRP2, WFS1, CASP7, CHKA, ZNF621, NMNAT2, CYRIB, SMIM20, TBC1D3E, PTPRJ, LEMD2, ST3GAL2, DPP6, TRMT9B, KLF5, OPTC, FMNL3, ATP1A4, DAG1, RAB37, KANSL1, DACH1, CUX2, EFNA5, SECISBP2L, EOMES, PJA1, STRA6, DCLK1, SYNCRIP, KNDC1, CABLES1, C1QL1, NR3C2, STK31, RRAS2, GFPT2, ABCA1, KCNH8, LOXL4, PLPP2, SLC36A1, CCDC183, MCEE, CORO2B, PLEC, CYP8B1, TM4SF18, UBAP2L, CCND1, TSN, MAD2L2, HIVEP3, MMRN2, PCGF3, PRDM2, COBL, TCP11, BCL2L2, FLNB, IZUMO3, LRRC8D, CPNE4, TYW2, BEND3, LMNB1, UNC13A, COXFA4L2, AXL, HELZ, LRFN5, HOXC13, SARAF, TFAP2D, IFFO2, SEPTIN5, PRKAG2, CFAP418, RAD54B, FGF9, STMN1, GPATCH2L, GAL, SLC14A1, CWC22, PTK7, EML1, HK1, PARPBP, TFCP2L1, RALY, FBLN1, TSPAN4, PARP11, KLHDC7A, CYBRD1, EDN2, RHPN2, MAB21L4, RAB11FIP2, HOMER2, SYNJ2, AP2A2, ZFP64, SEC63, SKA2, NXN, SEPHS1, ROBO2, HAS3, GCNT1, RNF144A, XPO1, DAPK1, DUSP4, RBFOX1, FLOT1, FZD5, TCF4, FCRL5, MYOF, SMG6, RNASET2, LIN28A, AMMECR1L, DTNA, HYDIN, PIPOX, ARHGEF17, SLC2A1, CDH13, C1GALT1, CGNL1, ZNF532, ANXA2, KCNQ2, UCK1, ATP2A2, MRTFB, ANO6, CPT2, PIGP, SPEN, OSBPL9, C8orf58, KAZN, GAD1, MTSS2, PPP1CC, RNF122, FER1L6, BUB1, KRT18, S100A6, GRID2, OGDHL, SALL1, DUSP5, MACF1, NMBR, FOXI2, MYO1B, NEBL, ITSN1, LRRC70, AACS, ALX1, SLC38A4, SPP1, KCTD7, ZNF292, ICAM2, CEACAM16, AGXT2, FHOD1, CCDC60, CCND2, RHOC, SLC2A3, CHRNB1, COL1A2, NOG, COL16A1, SND1, PDYN, PCNX3, ZNF106, CCSER1, WIPF1, MMEL1, SMAD2, NSUN4, C18orf54, CDH19, ST3GAL4, CCSAP, SHISA5, NUP210, TGOLN2, VGLL4, HAL, RRM1, AKNA, ROBO1, KIF5B, BPTF, DYM, SET, PTP4A2, HIP1, LMNB2, DYRK1A, CFAP251, KMT5B, WDR5, SH2D3A, EMSY, YTHDF2, GZF1, FLT1, CD47, MYL10, YAE1, PIWIL4, PARVG, CADM1, JDP2, COL9A3, SLC1A5, SEPTIN9, KLHL7, SST, BCL11B, CHAF1A, NR5A2, RANBP3L, NFATC2, EBPL, SLC1A3, ARL4C, DLX4, ATXN7, SPRED2, KLK10, CDH1, CSRNP1, TMEM170B, APOM, PIP5K1A, FZD7, CARHSP1, SEC14L5, INSIG2, PIK3CB, EBF4, SIPA1L2, SALL3, PALM2AKAP2, MAN1C1, RUNX1, IKZF2, FAM167A, ZCWPW1, CCDC6, EGFLAM, MRPL12, PBX3, TMEM98, SOS1, DOCK9, RGMA, EPHA2, ZNF536, PPP6R3, HIRIP3, TEAD4, MEGF9, CACNG4, GABRG2, ADARB2, RPE65, GPT2, DAB2, PCDH11X, MCC, ROR2, EBF3, CDKN2AIP, POU5F1, ATG7, PLXNA1, AHNAK, SHISA9, SNX8, ANKRD6, HS3ST4, SERPINE1, LRP4, SLCO3A1, PTBP1, NEGR1, LRRFIP1, FOXH1, BNC2, POLR2B, PPP1R2, TGIF2, PCDH9, ARHGEF10, GPR32, TK1, ZFP36L1, URM1, PTPN5, CUX1, WWP2, ADGRL2, CIRBP, ACO1, LDB2, MAGI1, KLF13, MEIS3, GAB2, SATB1, SP2, RIN1, TMEM151B, CXCR4, NAV2, LUZP1, YTHDC2, OTUD1, MRM1, SH3BP4, CLNK, TUNAR, HCN4, PRIMA1, MSX2, OBSL1, DSCAM, CCPG1, PTPRU, PPP2R2B, SLC7A10, CEP43, ZCCHC4, HIF1A, CDON, SNTB2, USP50, MAP3K1, SORBS1, RGS3, ZNF701, MBL2, SPAAR, MAML3, FXYD4, JAG2, PODNL1, STUM, FGFR1, PRM1, ZFP36L2, CRHR1, PLA2G2A, CRX, NTM, AP2S1, SEMA4C, COL5A2, TRIO, LAPTM4B, JUP, TMPRSS11E, CBS, PRPF18, PAX1, WBP1L, KCTD2, IRX3, CALD1, LRRC37A, TEAD1, RARRES2, SRSF4, CLDN23, EHBP1, VEPH1, MIS18BP1, AKIP1, BAIAP2L2, SEL1L3, NDUFB7, DHX36, STING1, CTNNB1, ATP1B2, FYN, CCDC42, SERPINE3, ETS2, ATRNL1, SNX7, RIMBP2, CFAP300, MCFD2, PFKFB3, LILRB5, B3GNT7, POLR1G, CD200, RNF19A, SPMIP3, TNS1, FOSB, HSF2, SPTAN1, SACK1H, MEF2D, INAVA, REV3L, ID3, AGPAT1, SNX31, NIFK, NUDT2, SYNPO, TCF7, RAPGEF1, DSC1, TUBB2A, S100A7, STRIT1, ELP3, STPG4, VRTN, SMYD2, SYN3, ITGB1, KIF3C, TRIM32, RSRC2, NPVF, TRAK1, PLXNB2, NRCAM, MIMS2, STK25, PCED1B, TULP3, RESF1, RBM17, VPS13C, RRAS, DEK, GEMIN5, AP1G1, CLEC2L, SORBS2, NTN1, GGTA1, AASDH, CAPN2, PSMG4, HSPBAP1, HMGA1, EEF1E1, ZHX2, TUBB6, LIN54, CPA5, SACM1L, CLDN9, MIDN, SCRN1, SPRY1, MRPS18A, NAV1, CCSER2, LIMK1, CTSC, ETAA1, FLNA, CLEC18A, PEBP4, COL18A1, COL11A1, PPM1A, ADNP2, AAMDC, IGF2BP1, SLC35D4, ENPP6, LFNG, GJA5, IQSEC1, RUBCN, ARHGEF10L, PIAS4, CMIP, DDAH1, SHC1, CCNI, KHK, PPFIBP1, CLINT1, PTN, TGFBR2, PTPRB, FRAS1, ZNF843, PAX7, GLOD4, COL2A1, ANKS6, PPARD, TNPO2, PDE10A, KIAA1217, ZNF648, PSPC1, IL20RB, KCNG1, PSORS1C2, SYT1, COL13A1, NFIX, CACNG7, SEMA6D, ARPP19, SAR1B, GFRA1, COXFA4, CCDC33, GRM4, IGFL3, SYT11, LRRC10B, RPS6KC1, SPACA4, KLK8, ATF7IP, PPP1R16B, CRISP1, FAM131B, SEMA5B, RGS9, EEF2K, ESYT2, SORL1, FRAT2, MUCL3, MTNR1A, AP3M2, MTMR10, SLC25A26, PTPRK, GLB1L, FAM107A, C10orf105, DLGAP4, SNX9, KIRREL1, LAIR1, RUSC2, FN1, SERPINH1, TMEM53, SLC9A8, TCF7L1, H3C6, CEMIP2, MC5R, MTHFD1L, NAA80, GPR19, MUC4, SIX4, ABTB1, KANK4, LRIG1, MCAM, FSCB, RIPOR2, AJUBA, CCN1, TAC4, PRDM9, CTAG1A, GP6, MFHAS1, NR4A1, ZNF160, WNT3, RARB, LDB1, ANXA5, POU4F2, TRIP6, MTA2, UST, SPIDR, PCDH7, ALDH1L1, A2ML1, MFAP1, HMGB4, TET1, ADCY8, HDAC7, DST, CDC42EP1, BBC3, PCOLCE, MEAK7, CENPN, LHFPL6, VCAN, SLC47A2, CPNE1, SPHKAP, MPPED2, FHIP1A, ERBB2, ESRP2, CSNK1A1L, LRATD2, NXNL2, EDN1, OLFM2, RHBDL3, GDNF, NFKBIZ, C12orf56, IFT172, GOLGA6L7, TEF, SERTAD2, SDK1, ANKS1B, SNTA1, STK24, PRAG1, HSPG2, TEAD3, CRTAP, CBFA2T3, GPATCH11, SALL2, LRMDA, RHO, SSU72, SMOC2, YPEL3, PHAX, GPRC5B, PDGFA, ARHGEF7, NRXN3, SEMA4B, SEMA3E, C8orf34, EFNB2, SMCO4, DMKN, COL26A1, RNH1, RIT2, HDAC5, EVX1, PARD3, MRS2, HERPUD2, REST, SEMA3A, DSCAML1, STAM, RASSF3, CTNNBIP1, PEPD, ZFHX3, ODF1, HAS2, RSU1, FAN1, LRRC4, JAM2, ZFHX2, SMAD7, NECTIN2, SLC4A3, TRAM2, BYSL, ST3GAL1, NAA20, HMHB1, HS6ST1, NFATC1, FAM114A2, NOM1, GINS1, IGDCC3, IGFBP3, MAP3K21, CRISPLD2, FEM1C, TMCC1, PTPN2, LHFPL2, SLC7A5, WNT6, CCN6, SYNDIG1L, XYLT1, PRDM11, PGM1, SYT17, TNNC1, WWOX, KCNQ1, PLPP3, NOS1AP, CLIC5, CDS1, TIMCC, EMX1, MAPKAPK2, NHSL3, DCP1A, AGTPBP1, SH3GL1, MTCL1, ABHD2, C6orf52, KPNA2, NOX4, CTSV, FTL, ANGPT2, ZNF804A, ABCG2, RAP1GAP2, DKK2, KBTBD8, CEP170B, ACTC1, DRD2, IL6, NR1I2, PKP4, SPIN1, SLC47A1, PDE4B, SHROOM3, PRICKLE2, MRGPRX1, RPH3A, AFG3L2, ERC2, TNIK, GPR6, GSC, LRBA, NPAS4, PARP8, NEUROD6, ALX4, GET1, ELL, PTPRM, CSNK1G3, PHLDB3, KRTCAP2, KREMEN1, GTF2IRD1, BEAN1, RAI14, APCDD1L, ARHGAP27, SETX, PYGL, SLC30A8, ADD1, BCAR1, ZMIZ1, L1TD1, KIF2B, TTYH3, CAVIN3, LPAR2, RAB11FIP3, NDRG1, EPDR1, FERMT2, MAP3K8, HS3ST5, SMARCC2, STEAP2, USP44, BRINP1, SLC35F6, CSF1, RORA, EPHB4, GADD45B, TJP1, KIF4B, WLS, RASL11B, ITPRID1, SLC8A3, DISP1, SLC39A10, TFAP2C, SMAD3, TLR10, TNFRSF12A, FBXL14, TMEM171, KCMF1, ITGB5, GAS2L1, GPC6, GRIK4, SH2D4B, MAFK, TSHZ3, SLC25A4, RFX8, BMP2K, ICE1, OLFM3, FBXO7, GSTP1, RUNX2, SOST, RUNX1T1, SRP68, GNPDA2, CNTNAP5, GRIN2A, ADCY10, ABAT, ZNF114, TDRP, PRKCG, TRAF4, KRAS, DAW1, CSRP1, CUEDC1, YWHAG, RCOR2, SLC22A1, FAT1, PYM1, KCTD10, H2AC15, SLC20A2, MYPN, GABRB3, LCORL, TRAPPC14, TCAF1, SCARB1, IL1B, TAGLN, SLC45A3, NUAK1, FEZF2, TENM2, MYH9, PROK2, BCAM, GSE1, GABBR1, KCNU1, ETS1, PLA1A, RBM20, MYO1C, MCF2L2, FGFR3, SULT2B1, RGMB, ZFPM2, RYR3, ZNF608, CEP85L, HLA-DMA, LHFPL1, FOXN2, EPB41L1, LAMB2, NEDD1, TFDP3, RPS16, TCF12, MICAL2, OSTF1, EPHX3, ADNP, TSPAN18, HOXB9, SLC4A2, ZNF367, FAM111A, SEMA6A, FOXK1, SPOCK2, ZNF423, GLRX2, SEMA3C, RMND5B, SOBP, GLI1, TMEM200B, SETD3, PIF1, HMX3, SLC22A16, RHOF, BCL10
